Paper: PMC10228280
Source: Rummagene, which extracts columns of genes from supplementary tables. Genes are given as human symbols even where the study used another organism, and not in the table's order.

Column: mmc2.xlsx-LATER_TSS-PAS_human_organoids-Summary_of_genes_with_TSS-PAS_links_in_human_cerebral_organoids_with_TSS_and_PAS_information_Related_to_Figure_6
Caption: See also Figure S2 and **Tables S4**  Table S4. Summary of 5′–3′ isoforms enriched in heads and ovaries, summary of genes with TSS-PAS, TSS-exon and exon-PAS links, and list of genes represented in ChIP-seq analyses, related to Figures 2, 3, 5 and 6
Genes (240): ABAT ACOX1 ADAMTS1 ADD2 AFAP1L2 AGK AHCYL1 AIG1 AJUBA AK3 AKTIP ANKHD1 ANXA7 AP1G1 APBB2 APBB3 APPBP2 ARHGAP4 ARL3 ARL4A ARL6IP6 ATG4C ATP2A2 B9D1 BMI1 BMP7 C19orf25 CAB39L CANX CBX1 CCDC40 CCT5 CDH2 CDIP1 CDK17 CDK20 CFL2 CHMP5 CLASP2 CMPK2 CNP COL18A1 COL1A2 COL3A1 COX16 CREBL2 CREBZF CSNK1A1 CSNK1E CSNK1G3 CTBP2 CUL4B CYB5D2 CYRIB DAAM1 DAB2 DCAF11 DCN DHRS3 DLAT DNAJC10 DPYSL3 DUSP16 ECD ELOC ELOVL4 ENPP7 ERCC1 ERO1A EXTL3 FAM222B FAM76B FBXO7 FBXW7 FN1 FRZB GABRA2 GALNT3 GBP1 GCFC2 GLMP GNL1 GOLGA5 GPBP1 GTF3C2 HMCES HNRNPF HNRNPH1 HNRNPLL ICAM1 IFIT3 IFRD1 ILF3 IPO5 IRF2BP2 ISY1 ITGA6 JAM2 JMJD6 KHNYN KIAA0930 KIF1A KIFC2 KLHL5 LEF1 LITAF LMNA LRRC1 LRRC42 LSM2 LYRM4 LYSMD3 MAP1B MAP2K6 MAP3K8 MAP4 MAPK3 MARCHF5 MBD1 MCUR1 ME1 MIA2 MKNK2 MPC2 MPP2 MRPL3 MTA3 MTCH2 MYH9 NEDD4L NEK6 NELL2 NME6 NPEPPS NPTN OBSL1 ORAI3 OSBP OSBPL1A OTUD5 P4HA2 PABPC4 PAF1 PAFAH1B1 PAK1 PAK2 PALLD PANX1 PDIA6 PDXK PELO PEX2 PHC1 PHYKPL PIBF1 PIGQ PLAGL1 PNKD PNN POLR1D PPIG PPP2R1B PPP2R2A PRCP PRRC2A PSME3IP1 PSMG2 PSPH PTN RAB11A RAB13 RAB3GAP1 RAB4A RAB6B RBM47 RCOR3 RGS3 RIT1 RMI2 RNASEH2B RNF213 RPL22 RRBP1 RTN1 RTN4 SCFD2 SCUBE2 SDC2 SESTD1 SFPQ SHC1 SIRT3 SLC11A2 SLC2A11 SLC35A5 SMARCA4 SMARCC1 SNCA SNX5 SPART SPINT1 SPRYD7 SSU72 STC2 SYBU SYVN1 TAB2 TBC1D1 TCAIM TCF12 TCF7L2 TERF2 TFCP2 TFDP2 TLE1 TMEM201 TMEM59 TNFRSF19 TPM4 TPRA1 TRIB3 TRIM24 UAP1 UBE2D3 UBE2R2 UBL3 UBQLN1 UBTF UGDH UQCRFS1 USP1 VEZF1 VWA8 WDR41 YME1L1 YWHAZ ZIC1 ZIC4 ZNF254 ZSWIM7

Column: mmc2.xlsx-LATER_TSS-PAS_human_organoids-Unnamed_1
Genes (239): ABAT ACOX1 ADAMTS1 ADD2 AFAP1L2 AGK AHCYL1 AIG1 AJUBA AK3 AKTIP ANKHD1 ANXA7 AP1G1 APBB2 APBB3 APPBP2 ARHGAP4 ARL3 ARL4A ARL6IP6 ATG4C ATP2A2 B9D1 BMI1 BMP7 C19orf25 CAB39L CANX CBX1 CCDC40 CCT5 CDH2 CDIP1 CDK17 CDK20 CFL2 CHMP5 CLASP2 CMPK2 CNP COL18A1 COL1A2 COL3A1 COX16 CREBL2 CREBZF CSNK1A1 CSNK1E CSNK1G3 CTBP2 CUL4B CYB5D2 CYRIB DAAM1 DAB2 DCAF11 DCN DHRS3 DLAT DNAJC10 DPYSL3 DUSP16 ECD ELOC ELOVL4 ENPP7 ERCC1 ERO1A EXTL3 FAM222B FAM76B FBXO7 FBXW7 FN1 FRZB GABRA2 GALNT3 GBP1 GCFC2 GLMP GNL1 GOLGA5 GPBP1 GTF3C2 HMCES HNRNPF HNRNPH1 HNRNPLL ICAM1 IFIT3 IFRD1 ILF3 IPO5 IRF2BP2 ISY1 ITGA6 JAM2 JMJD6 KHNYN KIAA0930 KIF1A KIFC2 KLHL5 LEF1 LITAF LMNA LRRC1 LRRC42 LSM2 LYRM4 LYSMD3 MAP1B MAP2K6 MAP3K8 MAP4 MAPK3 MBD1 MCUR1 ME1 MIA2 MKNK2 MPC2 MPP2 MRPL3 MTA3 MTCH2 MYH9 NEDD4L NEK6 NELL2 NME6 NPEPPS NPTN OBSL1 ORAI3 OSBP OSBPL1A OTUD5 P4HA2 PABPC4 PAF1 PAFAH1B1 PAK1 PAK2 PALLD PANX1 PDIA6 PDXK PELO PEX2 PHC1 PHYKPL PIBF1 PIGQ PLAGL1 PNKD PNN POLR1D PPIG PPP2R1B PPP2R2A PRCP PRRC2A PSME3IP1 PSMG2 PSPH PTN RAB11A RAB13 RAB3GAP1 RAB4A RAB6B RBM47 RCOR3 RGS3 RIT1 RMI2 RNASEH2B RNF213 RPL22 RRBP1 RTN1 RTN4 SCFD2 SCUBE2 SDC2 SESTD1 SFPQ SHC1 SIRT3 SLC11A2 SLC2A11 SLC35A5 SMARCA4 SMARCC1 SNCA SNX5 SPART SPINT1 SPRYD7 SSU72 STC2 SYBU SYVN1 TAB2 TBC1D1 TCAIM TCF12 TCF7L2 TERF2 TFCP2 TFDP2 TLE1 TMEM201 TMEM59 TNFRSF19 TPM4 TPRA1 TRIB3 TRIM24 UAP1 UBE2D3 UBE2R2 UBL3 UBQLN1 UBTF UGDH UQCRFS1 USP1 VEZF1 VWA8 WDR41 YME1L1 YWHAZ ZIC1 ZIC4 ZNF254 ZSWIM7
